Paper: PMC3775739
Source: Rummagene, which extracts columns of genes from supplementary tables. Genes are given as human symbols even where the study used another organism, and not in the table's order.

Column: pone.0073441.s003.pdf-0-Unnamed_1
Caption: GEOMAR, Kiel, Germany or the culture collection of algae of Goettingen University, Germany. See **Table S2**  Laboratory sample characteristics. (PDF)  Click here for additional data file
Genes (17): ATP5PF C2 C3 C4A CD80 DIO2 DIO3 ENPP3 F2 F3 F5 F7 F8 F9 MAB21L3 NDUFA2 PLEKHM1
